Paper: PMC9462930
Gene lists read by software from the paper's tables and supplementary files (Rummagene). Names were converted to human gene symbols, whatever the organism studied; row order is not kept.

Column: mmc1.pdf-3-Gene
Caption: Multimedia component 1
Genes (85): AKAP10 LFNG TMEM120A SEC61A1 PHKG1 PDLIM3 ERLIN2 IMPA2 CHPF IZUMO4 STOM AIFM3 ARHGAP35 SAFB2 GEM CD109 LAPTM4A MT1X PDGFRB ARFGAP1 MXD4 ADORA2B PLCD1 AXL NQO1 SLC25A25 PLCG1 FN1 AGFG2 P2RY1 RPS12 TBC1D16 OSBPL11 CRTAP ATIC RPL41 FCGRT SMTN TP53 ZC3H12B LAMA1 MICALL2 POFUT3 AEBP1 FKBP10 TECR HDX ANGPTL4 PNPLA6 RGS20 PRR5 VASN FLNA PLTP PTTG1IP HERPUD2 TNFSF13 CTDSP1 MT1F SLC38A3 BNC2 ZNF703 KCTD15 LIX1 ACTG1 NEK6 ITPRIPL2 ACKR3 SLC13A5 P4HB SH3BP2 FGFRL1 NHERF1 SNRNP70 RAB34 BCAT2 WDR6 FAM20C RAD18 WBP2NL GPC4 GMPR CALR CD99 TRIM47
